Paper: PMC12659123 (part 4 of 4)
Gene lists read by software from the paper's tables and supplementary files (Rummagene). Names were converted to human gene symbols, whatever the organism studied; row order is not kept.

Column: 12864_2025_12285_MOESM16_ESM.xlsx-B_Mouse-up-regulated-GeneID_human
Genes (1093): AACS AARS1 ABCA3 ABCA6 ABCA9 ABCC4 ABCC5 ABCD2 ABCG2 ABHD17C ABI3 ACADL ACADM ACADSB ACBD4 ACE ACO1 ACOT11 ACOT13 ACOT7 ACOX3 ACP6 ACVR2B ACVRL1 ACYP1 ADAMTS10 ADGRE5 ADGRG5 ADGRL4 ADORA2B ADPRH ADRB2 ADSS1 AFDN AFG2A AGFG2 AGL AGPAT4 AGPAT5 AHCYL2 AIDA AIFM2 AIM2 AK8 AKR1A1 ALDH16A1 ALDH1B1 ALG14 ALOX5AP AMN1 AMOTL2 AMPD3 AMZ1 ANKH ANKRD13B ANKRD16 ANKRD46 ANKRD66 ANKS3 ANXA3 AOPEP AP1S1 AP4S1 AP5S1 APAF1 APBA1 APBA3 APLNR APOBEC1 APOBEC3H APOC1 APOE ARFRP1 ARHGAP23 ARHGAP39 ARHGEF10 ARHGEF37 ARHGEF4 ARL1 ARL10 ARL11 ARL13B ARL3 ARL5C ARMC3 ARMC9 ARSK AS3MT ASPNAT ASS1 ATG4C ATOX1 ATP13A2 ATP6V1C1 ATP8B2 ATRIP ATRNL1 ATXN7L1 ATXN7L3B AXL AZIN2 B3GALT4 B3GNT8 B4GALNT1 B4GALT6 B9D2 BATF2 BATF3 BCDIN3D BFSP1 BIRC3 BOLA1 BOLA3 BORCS6 BPHL BPNT1 BSCL2 BTLA BYSL C11orf68 C11orf71 C12orf57 C16orf90 C18orf54 C19orf12 C19orf25 C1QB C1QC C1orf198 C1orf21 C1orf53 C1orf54 C3 C3orf70 C5orf34 C5orf63 C6orf120 C6orf89 C7orf25 C9orf40 CA9 CAB39L CACNA1D CARD10 CASP6 CAV2 CBFA2T3 CBR3 CBX8 CBY1 CCDC102A CCDC125 CCDC127 CCDC152 CCDC181 CCDC28B CCDC34 CCDC61 CCDC71 CCR2 CCR5 CD177 CD180 CD274 CD2AP CD300LG CD34 CD80 CDC14C CDC25A CDC42EP2 CDC45 CDK20 CDK2AP2 CDK4 CDPF1 CDS1 CDT1 CELA1 CELF4 CENPA CENPM CENPQ CEP19 CEP70 CEP85 CERKL CERS6 CETN3 CFAP126 CFAP418 CGNL1 CHAF1B CHST1 CHST12 CIART CIB2 CISD1 CKS2 CLCC1 CLCN3 CLEC5A CLEC6A CMKLR1 CNBD2 CNKSR3 CNN3 CNOT3 CNPY4 CNR2 COL4A1 COMMD4 COMMD8 COPG2 COQ10A COQ3 CORO2A COX6B2 CPOX CPSF3 CRIPT CROT CRYAB CRYBA4 CRYBB1 CRYGN CSF1R CSRP2 CSTF3 CTDSPL CTSE CTSG CTU1 CTU2 CX3CR1 CXCL10 CYB5A CYP39A1 CYP4F3 DAND5 DAXX DCAF12 DCAKD DCDC2B DCLRE1A DCLRE1B DCUN1D5 DENND2A DEPDC7 DEPTOR DEXI DFFB DGKG DHRS1 DIPK1A DISP1 DKKL1 DMAC1 DNA2 DNAAF10 DNAH2 DNAH8 DNAJB13 DNAJC12 DNAJC15 DNAJC24 DNAJC30 DNAL4 DNASE1L2 DNLZ DOCK1 DOHH DOLK DPCD DPM2 DPP4 DRC4 DTX3 DUSP19 DYRK3 E2F1 E2F2 E2F8 EBI3 ECM1 EDC3 EEF1AKMT1 EHMT2 EIF2B2 ELOVL6 EMG1 EMILIN1 ENDOD1 EPB41L2 ERG28 ERMP1 ESPL1 ESPN ESYT1 ETFBKMT EVL EXD2 EXOSC3 EXOSC5 EXTL2 F10 F13A1 F7 FABP4 FABP7 FAM111A FAM114A2 FAM161A FAM174A FAM187B FAM221B FAM234A FAM241A FAM43A FAM53A FAM78B FAM89B FANCA FANCE FARS2 FARSB FBXL14 FBXL22 FBXO22 FBXO4 FBXW8 FCF1 FCRL1 FES FH FILIP1L FIZ1 FKBP1B FKBP4 FKBP7 FKBPL FLT1 FLT3 FMC1 FN1 FOXRED2 FREY1 FRMD4A FRRS1 FUCA1 FUT7 FUT8 FYB1 FZD4 FZD7 GALNT9 GAMT GATD1 GATM GCLM GCNT2 GDA GDF9 GDPD3 GGH GGT5 GIN1 GINS1 GINS4 GIPC1 GLMP GNG11 GNG12 GNGT2 GNPDA1 GNPNAT1 GOLPH3L GOT2 GP5 GP9 GPATCH11 GPD1L GPR137 GPR141 GPR146 GPR15 GPR18 GPR180 GPR19 GPT GRAMD2B GRAMD4 GRAPL GRB14 GRK5 GTF2H4 GTF2H5 GTF2IRD1 H2AX H2BC6 HABP4 HACD1 HADH HDC HELB HEMK2 HERC4 HES1 HES6 HFE HJURP HLCS HLTF HMGCL HMOX2 HNRNPAB HOMER1 HOPX HOXB4 HPF1 HPGD HPN HPS5 HRAS HSD11B1 HSD17B8 HSD3B7 HSPA2 HSPA4L HSPA8 HTRA2 ICMT IDH1 IDNK IFITM5 IFT172 IFT22 IFT46 IGFBP4 IGFBP6 IGSF8 IKBKB IL12RB2 IL17RA IMMP1L INCENP INPP5J INTS7 IP6K3 IPMK IPO13 IQCC IRAK2 IRF2 IRF4 IRF5 ISOC1 ITGA1 ITGA6 ITGA8 ITGB5 ITGB7 ITM2C ITPRIPL1 IZUMO4 JPT2 JRKL KANK3 KAT14 KCNJ2 KCNK12 KCTD1 KCTD21 KHK KIF15 KIF23 KIF3C KIFBP KIFC3 KLF2 KLHDC1 KLHL25 KLHL6 KLK8 KLRK1 KMO KMT5C KNOP1 KPTN KRCC1 KREMEN1 KRT80 KRTCAP3 LACTB2 LAMP1 LARS2 LAYN LBH LBP LCMT2 LCN2 LDAH LDLR LDLRAD3 LENG9 LGALS3BP LGMN LIFR LIMA1 LIMD1 LIN9 LIPE LLGL1 LMAN2L LMO1 LMO4 LPAR5 LPL LRATD2 LRIF1 LRP5 LRP6 LRRC20 LRRC45 LRRC56 LRRC61 LRWD1 LSR LXN LY6D LY6E LY9 LYL1 LYSMD1 MACIR MACROD1 MAD2L1 MAF MAGOHB MAK16 MAN1C1 MANBAL MANF MAP1LC3A MAPDA MAPKAPK2 MATK MBLAC1 MBLAC2 MCEE MCF2L MCM3 MCMBP MCMDC2 MDGA1 MEN1 MET METAP1D METRN METTL6 MEX3D MFGE8 MGAT2 MGST1 MICU3 MINDY1 MINDY2 MINPP1 MIS18A MLLT11 MLYCD MMP19 MMP8 MOB3B MOCOS MOCS1 MOCS3 MON1A MOSMO MPC2 MPND MRC1 MRM1 MRPL17 MRPL24 MRPL46 MRPL50 MRPL52 MRPL57 MRPL58 MRPS14 MRPS18C MRPS21 MRTO4 MS4A8 MSANTD2 MSH2 MSR1 MSRB1 MST1R MTA3 MTARC2 MTERF3 MTHFSD MTLN MTNAP1 MTUS1 MYL9 MYO1C MYO1H NABP1 NADK NAPSA NAV1 NAXD NCDN NDFIP2 NDUFA8 NDUFB6 NDUFV3 NELFB NEURL2 NEURL3 NFATC2 NFIX NFKB1 NFU1 NIBAN1 NLE1 NLRX1 NME1 NOD1 NOS1AP NOSTRIN NOXO1 NPFF NPM3 NR2C2AP NRG2 NRP1 NT5C NT5M NTAQ1 NUDT13 NUDT6 NUPR1 NXN NXPE4 ODAD1 OLFM1 ORAI3 ORC6 OSGEPL1 OSTF1 OTULINL OXCT1 P2RY1 P2RY12 P2RY14 P2RY6 PABIR1 PAICS PAK1IP1 PALM PALS2 PANX1 PARD6A PARP3 PARS2 PBX1 PBXIP1 PCBD2 PCNA PCYOX1 PCYT2 PDE7B PDF PDGFB PDLIM1 PDLIM4 PDP2 PDRG1 PEX11A PEX3 PEX7 PFDN6 PFKP PGAM2 PGBDF PGCKA1 PGLYRP1 PGM2L1 PHF14 PHOSPHO2 PHRF1 PHYH PHYHD1 PI16 PIERCE2 PIGK PIGV PIK3R6 PINK1 PIP5K1C PITPNA PKDCC PKIB PKIG PKN3 PKP3 PLA2G7 PLAC8 PLD4 PLEKHA1 PLEKHG1 PLGRKT PLOD3 PLPP2 PLPP6 PLPPR3 PLTP PLXDC1 PNPLA7 PNPO POC1A POGLUT2 POLR1G POLR3B POMGNT1 PON3 PPARG PPEF2 PPFIA4 PPIL1 PPM1H PPME1 PPP1R21 PPP1R37 PPP2R5A PPT2 PRDM7 PRDX2 PRDX5 PREB PREPL PRKCD PROS1 PRPF19 PRR5L PRRG2 PRTN3 PSAT1 PSEN2 PSMB5 PSMG4 PSPH PTCD2 PTGER1 PTGR1 PTP4A3 PTPRCAP PTPRO PTPRS PUM3 PURG PWWP3A PXMP4 PYCR3 PYGO2 QNG1 RAB11FIP5 RAB14 RAB19 RAB23 RAB29 RAB36 RAB3IL1 RAB43 RAB7B RACGAP1 RAD9A RAD9B RAMP1 RAP2A RARG RASA3 RASGRF2 RASSF8 RBFA RBM43 RBPMS RDM1 REM1 REXO2 REXO4 REXO5 RFC2 RFESD RFXAP RGMB RGS3 RHEBL1 RIC8B RIGI RINL RIOX1 RMI1 RMND1 RNASEH2A RNASEL RND3 RNF115 RNF144A RNF157 ROPN1L RRAD RRAS RRP1 RSPO1 RSRP1 RTN4IP1 RTP4 RWDD2A RXRB RXYLT1 S100A1 S100A13 S1PR5 SAC3D1 SACK1A SACK1F SAMD11 SAMD9L SAMHD1 SAP30 SASS6 SAV1 SBK1 SCARB1 SCEL SCYL3 SDC1 SDC3 SDHAF4 SDR42E1 SEC11C SELENOM SELENOP SELPLG SEPTIN11 SERHL2 SERINC3 SFR1 SFT2D3 SFXN2 SGPP1 SH3BP5L SHISA5 SIRAL1 SIRT4 SKAP2 SLAMF6 SLAMF8 SLAMF9 SLC14A1 SLC16A10 SLC16A13 SLC1A5 SLC22A17 SLC25A12 SLC25A17 SLC25A22 SLC25A4 SLC25A45 SLC26A2 SLC27A4 SLC29A3 SLC30A6 SLC35B3 SLC35C1 SLC35H1 SLC37A4 SLC38A1 SLC39A14 SLC41A1 SLC46A3 SLC49A3 SLC52A3 SLC60A1 SLC7A8 SLFN5 SLPI SLX4 SMARCAD1 SMIM14 SMIM24 SMIM30 SMIM36 SMIM5 SMIM8 SMPDL3A SMPDL3B SNTA1 SNX25 SNX7 SOAT2 SOCS1 SOD1 SOWAHC SP140 SPACA9 SPHK2 SPIC SPINK2 SPON1 SPR SPRED1 SPRYD4 SPSB2 SPSB4 SPTBN1 SPTSSA ST3GAL3 ST3GAL4 STAMBPL1 STAP1 STARD5 STK38 STMN1 STOM STOML1 STOX2 STT3A STXBP6 SUPT3H SUSD3 SVIP SWI5 SYNJ2BP TAF1A TAMM41 TARM1 TBC1D31 TBKBP1 TBX6 TCEA3 TCEANC2 TCF19 TDRD7 TEDC2 TEF TEP1 TF TFPI THNSL1 THY1 TIAM2 TIFA TIFAB TIGD2 TIMM21 TIPE2 TIRAP TLCD2 TLE1 TM2D2 TM6SF1 TM7SF2 TMCC2 TMEM106A TMEM128 TMEM131L TMEM132A TMEM156 TMEM185B TMEM192 TMEM223 TMEM229B TMEM234 TMEM238 TMEM26 TMEM37 TMEM51 TMEM86A TMEM97 TNFRSF11A TNFRSF13B TNFRSF18 TNFRSF21 TNFSF14 TNIP3 TNNI3 TNRC6C TNS4 TOMM34 TOR4A TPD52 TPGS1 TPPP3 TPRG1L TPST1 TRAF2 TRAF5 TRAFD1 TRAPPC6B TREM2 TREML4 TRIM35 TRIM36 TRIM47 TRMT13 TRMT1L TSACC TSC22D1 TSPAN13 TSPAN5 TTC27 TTC33 TTC5 TTC7B TUBB2A TUBD1 TUBGCP4 TUSC1 TUSC3 TWNK TXNDC5 TYMS TYSND1 UBALD1 UBE2C UBE2L5 UBL3 UBN2 UBXN8 UCP2 UFSP2 UGDH UNC119B UPP2 UQCC2 UQCC3 UQCC5 USE1 USO1 USP2 USP45 VHLL VILL VKORC1L1 VRK1 WDCP WDR3 WDR62 WDR89 WFS1 WNT6 XDH YAE1 YEATS4 YIPF4 YWHAG ZBP1 ZBTB42 ZC3H12D ZC3HC1 ZCCHC24 ZDHHC16 ZDHHC21 ZDHHC23 ZFP3 ZFYVE9 ZMYND11 ZMYND8 ZNF180 ZNF260 ZNF329 ZNF420 ZNF444 ZNF445 ZNF48 ZNF597 ZNF608 ZNF653 ZNF704 ZNF740 ZNF771 ZNF850 ZNHIT2 ZNRF1 ZSWIM3 ZSWIM4 ZWINT

Column: 12864_2025_12285_MOESM16_ESM.xlsx-B_Mouse-up-regulated-GeneName_human
Genes (1092): AACS AARS1 ABCA3 ABCA6 ABCA9 ABCC4 ABCC5 ABCD2 ABCG2 ABHD17C ABI3 ACADL ACADM ACADSB ACBD4 ACE ACO1 ACOT11 ACOT13 ACOT7 ACOX3 ACP6 ACVR2B ACVRL1 ACYP1 ADAMTS10 ADGRE5 ADGRG5 ADGRL4 ADORA2B ADPRH ADRB2 ADSS1 AFDN AFG2A AGFG2 AGL AGPAT4 AGPAT5 AHCYL2 AIDA AIFM2 AIM2 AK8 AKR1A1 ALDH16A1 ALDH1B1 ALG14 ALOX5AP AMN1 AMOTL2 AMPD3 AMZ1 ANKH ANKRD13B ANKRD16 ANKRD46 ANKRD66 ANKS3 ANXA3 AOPEP AP1S1 AP4S1 AP5S1 APAF1 APBA1 APBA3 APLNR APOBEC1 APOBEC3H APOC1 APOE ARFRP1 ARHGAP23 ARHGAP39 ARHGEF10 ARHGEF37 ARHGEF4 ARL1 ARL10 ARL11 ARL13B ARL3 ARL5C ARMC3 ARMC9 ARSK AS3MT ASPNAT ASS1 ATG4C ATOX1 ATP13A2 ATP6V1C1 ATP8B2 ATRIP ATRNL1 ATXN7L1 ATXN7L3B AXL AZIN2 B3GALT4 B3GNT8 B4GALNT1 B4GALT6 B9D2 BATF2 BATF3 BCDIN3D BFSP1 BIRC3 BOLA1 BOLA3 BORCS6 BPHL BPNT1 BSCL2 BTLA BUB1B-PAK6 BYSL C11orf68 C11orf71 C12orf57 C16orf90 C18orf54 C19orf12 C19orf25 C1QB C1QC C1orf198 C1orf21 C1orf53 C1orf54 C3 C3orf70 C5orf34 C5orf63 C6orf120 C6orf89 C7orf25 C9orf40 CA9 CAB39L CACNA1D CARD10 CASP6 CAV2 CBFA2T3 CBR3 CBX8 CBY1 CCDC102A CCDC125 CCDC127 CCDC152 CCDC181 CCDC28B CCDC34 CCDC61 CCDC71 CCR2 CCR5 CD177 CD180 CD274 CD2AP CD300LG CD34 CD80 CDC14C CDC25A CDC42EP2 CDC45 CDK20 CDK2AP2 CDK4 CDPF1 CDS1 CDT1 CELA1 CELF4 CENPA CENPM CENPQ CEP19 CEP70 CEP85 CERKL CERS6 CETN3 CFAP126 CFAP418 CGNL1 CHAF1B CHST1 CHST12 CIART CIB2 CISD1 CKS2 CLCC1 CLCN3 CLEC5A CLEC6A CMKLR1 CNBD2 CNKSR3 CNN3 CNOT3 CNPY4 CNR2 COL4A1 COMMD4 COMMD8 COPG2 COQ10A COQ3 CORO2A COX6B2 CPOX CPSF3 CRIPT CROT CRYAB CRYBA4 CRYBB1 CRYGN CSF1R CSRP2 CSTF3 CTDSPL CTSE CTSG CTU1 CTU2 CX3CR1 CXCL10 CYB5A CYP39A1 CYP4F3 DAND5 DAXX DCAF12 DCAKD DCDC2B DCLRE1A DCLRE1B DCUN1D5 DENND2A DEPDC7 DEPTOR DEXI DFFB DGKG DHRS1 DIPK1A DISP1 DKKL1 DMAC1 DNA2 DNAAF10 DNAH2 DNAH8 DNAJB13 DNAJC12 DNAJC15 DNAJC24 DNAJC30 DNAL4 DNASE1L2 DNLZ DOCK1 DOHH DOLK DPCD DPM2 DPP4 DRC4 DTX3 DUSP19 DYRK3 E2F1 E2F2 E2F8 EBI3 ECM1 EDC3 EEF1AKMT1 EHMT2 EIF2B2 ELOVL6 EMG1 EMILIN1 ENDOD1 EPB41L2 ERG28 ERMP1 ESPL1 ESPN ESYT1 ETFBKMT EVL EXD2 EXOSC3 EXOSC5 EXTL2 F10 F13A1 F7 FABP4 FABP7 FAM111A FAM114A2 FAM161A FAM174A FAM187B FAM221B FAM234A FAM241A FAM43A FAM53A FAM78B FAM89B FANCA FANCE FARS2 FARSB FBXL14 FBXL22 FBXO22 FBXO4 FBXW8 FCF1 FCRL1 FES FH FILIP1L FIZ1 FKBP1B FKBP4 FKBP7 FKBPL FLT1 FLT3 FMC1 FN1 FOXRED2 FREY1 FRMD4A FRRS1 FUCA1 FUT7 FUT8 FYB1 FZD4 FZD7 GALNT9 GAMT GATD1 GATM GCLM GCNT2 GDA GDF9 GDPD3 GGH GGT5 GIN1 GINS1 GINS4 GIPC1 GLMP GNG11 GNG12 GNGT2 GNPDA1 GNPNAT1 GOLPH3L GOT2 GP5 GP9 GPATCH11 GPD1L GPR137 GPR141 GPR146 GPR15 GPR18 GPR180 GPR19 GPT GRAMD2B GRAMD4 GRAPL GRB14 GRK5 GTF2H4 GTF2H5 GTF2IRD1 H2AX H2BC6 HABP4 HACD1 HADH HDC HELB HEMK2 HERC4 HES1 HES6 HFE HJURP HLCS HLTF HMGCL HMOX2 HNRNPAB HOMER1 HOPX HOXB4 HPF1 HPGD HPN HPS5 HRAS HSD11B1 HSD17B8 HSD3B7 HSPA2 HSPA4L HSPA8 HTRA2 ICMT IDH1 IDNK IFITM5 IFT172 IFT22 IFT46 IGFBP4 IGFBP6 IGSF8 IKBKB IL12RB2 IL17RA IMMP1L INCENP INPP5J INTS7 IP6K3 IPMK IPO13 IQCC IRAK2 IRF2 IRF4 IRF5 ISOC1 ITGA1 ITGA6 ITGA8 ITGB5 ITGB7 ITM2C ITPRIPL1 IZUMO4 JPT2 JRKL KANK3 KAT14 KCNJ2 KCNK12 KCTD1 KCTD21 KHK KIF15 KIF23 KIF3C KIFBP KIFC3 KLF2 KLHDC1 KLHL25 KLHL6 KLK8 KLRK1 KMO KMT5C KNOP1 KPTN KRCC1 KREMEN1 KRT80 KRTCAP3 LACTB2 LAMP1 LARS2 LAYN LBH LBP LCMT2 LCN2 LDAH LDLR LDLRAD3 LENG9 LGALS3BP LGMN LIFR LIMA1 LIMD1 LIN9 LIPE LLGL1 LMAN2L LMO1 LMO4 LPAR5 LPL LRATD2 LRIF1 LRP5 LRP6 LRRC20 LRRC45 LRRC56 LRRC61 LRWD1 LSR LXN LY6D LY6E LY9 LYL1 LYSMD1 MACIR MACROD1 MAD2L1 MAF MAGOHB MAK16 MAN1C1 MANBAL MANF MAP1LC3A MAPDA MAPKAPK2 MATK MBLAC1 MBLAC2 MCEE MCF2L MCM3 MCMBP MCMDC2 MDGA1 MEN1 MET METAP1D METRN METTL6 MEX3D MFGE8 MGAT2 MGST1 MICU3 MINDY1 MINDY2 MINPP1 MIS18A MLLT11 MLYCD MMP19 MMP8 MOB3B MOCOS MOCS1 MOCS3 MON1A MOSMO MPC2 MPND MRC1 MRM1 MRPL17 MRPL24 MRPL46 MRPL50 MRPL52 MRPL57 MRPL58 MRPS14 MRPS18C MRPS21 MRTO4 MS4A8 MSANTD2 MSH2 MSR1 MSRB1 MST1R MTA3 MTERF3 MTHFSD MTLN MTNAP1 MTUS1 MYL9 MYO1C MYO1H NABP1 NADK NAPSA NAV1 NAXD NCDN NDFIP2 NDUFA8 NDUFB6 NDUFV3 NELFB NEURL2 NEURL3 NFATC2 NFIX NFKB1 NFU1 NIBAN1 NLE1 NLRX1 NME1 NOD1 NOS1AP NOSTRIN NOXO1 NPFF NPM3 NR2C2AP NRG2 NRP1 NT5C NT5M NTAQ1 NUDT13 NUDT6 NUPR1 NXN NXPE4 ODAD1 OLFM1 ORAI3 ORC6 OSGEPL1 OSTF1 OTULINL OXCT1 P2RY1 P2RY12 P2RY14 P2RY6 PABIR1 PAICS PAK1IP1 PALM PANX1 PARD6A PARP3 PARS2 PBX1 PBXIP1 PCBD2 PCNA PCYOX1 PCYT2 PDE7B PDF PDGFB PDLIM1 PDLIM4 PDP2 PDRG1 PEX11A PEX3 PEX7 PFDN6 PFKP PGAM2 PGBDF PGCKA1 PGLYRP1 PGM2L1 PHF14 PHOSPHO2 PHRF1 PHYH PHYHD1 PI16 PIERCE2 PIGK PIGV PIK3R6 PINK1 PIP5K1C PITPNA PKDCC PKIB PKIG PKN3 PKP3 PLA2G7 PLAC8 PLD4 PLEKHA1 PLEKHG1 PLGRKT PLOD3 PLPP2 PLPP6 PLPPR3 PLTP PLXDC1 PNPLA7 PNPO POC1A POGLUT2 POLR1G POLR3B POMGNT1 PON3 PPARG PPEF2 PPFIA4 PPIL1 PPM1H PPME1 PPP1R21 PPP1R37 PPP2R5A PPT2 PRDM7 PRDX2 PRDX5 PREB PREPL PRKCD PROS1 PRPF19 PRR5L PRRG2 PRTN3 PSAT1 PSEN2 PSMB5 PSMG4 PSPH PTCD2 PTGER1 PTGR1 PTP4A3 PTPRCAP PTPRO PTPRS PUM3 PURG PWWP3A PXMP4 PYCR3 PYGO2 QNG1 RAB11FIP5 RAB14 RAB19 RAB23 RAB29 RAB36 RAB3IL1 RAB43 RAB7B RACGAP1 RAD9A RAD9B RAMP1 RAP2A RARG RASA3 RASGRF2 RASSF8 RBFA RBM43 RBPMS RDM1 REM1 REXO2 REXO4 REXO5 RFC2 RFESD RFXAP RGMB RGS3 RHEBL1 RIC8B RIGI RINL RIOX1 RMI1 RMND1 RNASEH2A RNASEL RND3 RNF115 RNF144A RNF157 ROPN1L RRAD RRAS RRP1 RSPO1 RSRP1 RTN4IP1 RTP4 RWDD2A RXRB RXYLT1 S100A1 S100A13 S1PR5 SAC3D1 SACK1A SACK1F SAMD11 SAMD9L SAMHD1 SAP30 SASS6 SAV1 SBK1 SCARB1 SCEL SCYL3 SDC1 SDC3 SDHAF4 SDR42E1 SEC11C SELENOM SELENOP SELPLG SEPTIN11 SERHL2 SERINC3 SFR1 SFT2D3 SFXN2 SGPP1 SH3BP5L SHISA5 SIRAL1 SIRT4 SKAP2 SLAMF6 SLAMF8 SLAMF9 SLC14A1 SLC16A10 SLC16A13 SLC1A5 SLC22A17 SLC25A12 SLC25A17 SLC25A22 SLC25A4 SLC25A45 SLC26A2 SLC27A4 SLC29A3 SLC30A6 SLC35B3 SLC35C1 SLC35H1 SLC37A4 SLC38A1 SLC39A14 SLC41A1 SLC46A3 SLC49A3 SLC52A3 SLC60A1 SLC7A8 SLFN5 SLPI SLX4 SMARCAD1 SMIM14 SMIM24 SMIM30 SMIM36 SMIM5 SMIM8 SMPDL3A SMPDL3B SNTA1 SNX25 SNX7 SOAT2 SOCS1 SOD1 SOWAHC SP140 SPACA9 SPHK2 SPIC SPINK2 SPON1 SPR SPRED1 SPRYD4 SPSB2 SPSB4 SPTBN1 SPTSSA ST3GAL3 ST3GAL4 STAMBPL1 STAP1 STARD5 STK38 STMN1 STOM STOML1 STOX2 STT3A STXBP6 SUPT3H SUSD3 SVIP SWI5 SYNJ2BP TAF1A TAMM41 TARM1 TBC1D31 TBKBP1 TBX6 TCEA3 TCEANC2 TCF19 TDRD7 TEDC2 TEF TEP1 TF TFPI THNSL1 THY1 TIAM2 TIFA TIFAB TIGD2 TIMM21 TIPE2 TIRAP TLCD2 TLE1 TM2D2 TM6SF1 TM7SF2 TMCC2 TMEM106A TMEM128 TMEM131L TMEM132A TMEM156 TMEM185B TMEM192 TMEM223 TMEM229B TMEM234 TMEM238 TMEM26 TMEM37 TMEM51 TMEM86A TMEM97 TNFRSF11A TNFRSF13B TNFRSF18 TNFRSF21 TNFSF14 TNIP3 TNNI3 TNRC6C TNS4 TOMM34 TOR4A TPD52 TPGS1 TPPP3 TPRG1L TPST1 TRAF2 TRAF5 TRAFD1 TRAPPC6B TREM2 TREML4 TRIM35 TRIM36 TRIM47 TRMT13 TRMT1L TSACC TSC22D1 TSPAN13 TSPAN5 TTC27 TTC33 TTC5 TTC7B TUBB2A TUBD1 TUBGCP4 TUSC1 TUSC3 TWNK TXNDC5 TYMS TYSND1 UBALD1 UBE2C UBE2L5 UBL3 UBN2 UBXN8 UCP2 UFSP2 UGDH UNC119B UPP2 UQCC2 UQCC3 UQCC5 USE1 USO1 USP2 USP45 VHLL VILL VKORC1L1 VRK1 WDCP WDR3 WDR62 WDR89 WFS1 WNT6 XDH YAE1 YEATS4 YIPF4 YWHAG ZBP1 ZBTB42 ZC3H12D ZC3HC1 ZCCHC24 ZDHHC16 ZDHHC21 ZDHHC23 ZFP3 ZFYVE9 ZMYND11 ZMYND8 ZNF180 ZNF260 ZNF329 ZNF420 ZNF444 ZNF445 ZNF48 ZNF597 ZNF608 ZNF653 ZNF704 ZNF740 ZNF771 ZNF850 ZNHIT2 ZNRF1 ZSWIM3 ZSWIM4 ZWINT

Column: 12864_2025_12285_MOESM17_ESM.xlsx-Table_S17-Unnamed_6
Genes (290): ABCA1 ABCC6 ABHD2 ACACB ACKR3 ACSL3 ACTN1 AGO4 AGTRAP ALDH1A2 ANKDD1A ANKMY1 ANXA11 AOAH APLP2 APOL6 AQP9 ARL4A ARMC2 ARMH1 ASGR1 ASGR2 ATF5 ATXN1 B3GNT5 BCAT1 BEGAIN BPI C5AR1 C9orf72 CA11 CACUL1 CCDC149 CCDC170 CCSAP CD101 CD14 CD163 CD300E CD36 CDA CDC27 CDH23 CDK5RAP1 CEMIP2 CEP295NL CHD1 CHST11 CHST15 CHST2 CLEC1A COG3 COL9A2 CPEB4 CPQ CPVL CREB5 CRISPLD2 CRTAP CSRNP1 CTNNB1 CTSK CUEDC1 CXCR4 DAPK1 DCUN1D4 DDIT4 DECR1 DEDD2 DEMA1 DENND3 DIPK2A DMXL2 DNAH17 DPYD DUSP1 DUSP10 E2F3 ECHDC1 EPB41L3 ERC1 EREG ERGIC1 F12 F2RL1 FAAH FAM13A FBP1 FBXO11 FBXW7 FCER2 FCGRT FFAR2 FNIP1 FOS FPR1 FRMD3 FTH1 GAB2 GFOD1 GGA2 GIMAP4 GIMAP7 GK5 GNB4 GPAT3 GPRIN3 GRHPR H1-3 HENMT1 HNMT HSH2D HTT HUS1 IGF2R IL12RB1 IL1R1 IQCB1 ITGAE ITGAX ITGB2 IVNS1ABP JADE2 JMJD1C KCNJ15 KCNK7 KDM1B KIF27 KLHL8 KYNU LGALS12 LGALS2 LMBR1 LYPD3 LYZ MAFF MAP3K13 MAP3K2 MARCO MCTP2 MED13L MELTF MGLL MGST2 MMP17 MMP25 MOAP1 MPP7 MPZL1 MR1 MS4A7 MTRR MTSS1 MTURN MXD1 MYCL MYO10 MYO1E NAMPT NLRP12 NLRP3 NOD2 NOPCHAP1 NR2C1 NRIP3 NUMB NUP98 OSCAR OTUD1 P2RX1 PCNX4 PDE4D PDK4 PDLIM7 PDP1 PECAM1 PFKFB3 PGPEP1 PHLDA2 PIWIL4 PLD3 PLEK PLIN3 PLXDC2 PNPLA1 PPIF PPM1L PPP2CA PRLR PRMT2IP PRNP PROK2 PSPC1 PTGES PTGS2 QSOX1 RAB37 RAB4A RAD51B RBPJ RETN RFLNB RGS1 RGS12 RHBDD2 RHOF RIC1 RIMKLB RIPK2 RNASE1 RNF138 RNF144B RNF24 RRP12 RUFY4 RUSC2 S100Z S1PR1 S1PR3 SAMD8 SATB1 SCCPDH SDS SDSL SEMA3C SERPINB2 SGK1 SHROOM1 SHTN1 SIPA1L1 SLC24A4 SLC43A3 SLC46A2 SLC7A7 SLCO3A1 SMAD3 SMAD7 SNAI1 SNAI3 SNN SNX29 SPACA6 SPIDR SPRY1 SRC SRD5A1 ST14 STARD13 STAU2 STK32C STK38L SUSD1 SYNE1 SYTL3 TANC2 TDRD9 TERF2IP TESC TMCC3 TMEM170B TMSB10 TNFSF10 TNFSF13B TNFSF8 TNK2 TOGARAM2 TOP1MT TPK1 TREM1 TRIB1 TRIB3 TRIM22 TRIM69 TRMO TTC3 UBE2E2 UBXN11 UPK3A USP15 USP22 USP24 USP36 VAMP5 VASH1 WARS1 XRCC5 YPEL2 ZMYND15 ZNF316 ZNF438

Column: 12864_2025_12285_MOESM17_ESM.xlsx-Table_S17-Unnamed_8
Genes (289): ABCA1 ABCC6 ABHD2 ACACB ACKR3 ACSL3 ACTN1 AGO4 AGTRAP ALDH1A2 ANKDD1A ANKMY1 ANXA11 AOAH APLP2 APOL6 AQP9 ARL4A ARMC2 ARMH1 ASGR1 ASGR2 ATF5 ATXN1 B3GNT5 BCAT1 BEGAIN BPI C5AR1 C9orf72 CA11 CACUL1 CCDC149 CCDC170 CCSAP CD101 CD14 CD163 CD300E CD36 CDA CDC27 CDH23 CDK5RAP1 CEMIP2 CEP295NL CHD1 CHST11 CHST15 CHST2 CLEC1A COG3 COL9A2 CPEB4 CPQ CPVL CREB5 CRISPLD2 CRTAP CSRNP1 CTNNB1 CTSK CUEDC1 CXCR4 DAPK1 DCUN1D4 DDIT4 DECR1 DEDD2 DEMA1 DENND3 DIPK2A DMXL2 DNAH17 DPYD DUSP1 DUSP10 E2F3 ECHDC1 EPB41L3 ERC1 EREG ERGIC1 F12 F2RL1 FAAH FAM13A FBP1 FBXO11 FBXW7 FCER2 FCGRT FFAR2 FNIP1 FOS FPR1 FRMD3 FTH1 GAB2 GFOD1 GGA2 GIMAP4 GIMAP7 GK5 GNB4 GPAT3 GPRIN3 GRHPR H1-3 HENMT1 HNMT HSH2D HTT HUS1 IGF2R IL12RB1 IL1R1 IQCB1 ITGAE ITGAX ITGB2 IVNS1ABP JADE2 JMJD1C KCNJ15 KCNK7 KDM1B KIF27 KLHL8 KYNU LGALS12 LGALS2 LMBR1 LYPD3 LYZ MAFF MAP3K13 MAP3K2 MARCO MCTP2 MED13L MELTF MGLL MGST2 MMP17 MMP25 MOAP1 MPP7 MPZL1 MR1 MS4A7 MTRR MTSS1 MTURN MXD1 MYCL MYO10 MYO1E NAMPT NLRP12 NLRP3 NOD2 NOPCHAP1 NR2C1 NRIP3 NUMB NUP98 OSCAR OTUD1 P2RX1 PCNX4 PDE4D PDK4 PDLIM7 PDP1 PECAM1 PFKFB3 PGPEP1 PHLDA2 PIWIL4 PLD3 PLEK PLIN3 PLXDC2 PNPLA1 PPIF PPM1L PPP2CA PRLR PRMT2IP PRNP PROK2 PSPC1 PTGES PTGS2 QSOX1 RAB37 RAB4A RAD51B RBPJ RETN RFLNB RGS1 RGS12 RHBDD2 RHOF RIC1 RIMKLB RIPK2 RNASE1 RNF138 RNF144B RNF24 RRP12 RUFY4 RUSC2 S100Z S1PR1 S1PR3 SAMD8 SATB1 SCCPDH SDS SDSL SEMA3C SERPINB2 SGK1 SHROOM1 SHTN1 SIPA1L1 SLC24A4 SLC43A3 SLC46A2 SLC7A7 SLCO3A1 SMAD3 SMAD7 SNAI1 SNAI3 SNN SNX29 SPACA6 SPIDR SPRY1 SRC SRD5A1 ST14 STARD13 STAU2 STK32C STK38L SUSD1 SYNE1 SYTL3 TANC2 TDRD9 TERF2IP TESC TMCC3 TMEM170B TMSB10 TNFSF10 TNFSF13B TNFSF8 TNK2 TOGARAM2 TOP1MT TPK1 TREM1 TRIB1 TRIB3 TRIM22 TRIM69 TRMO TTC3 UBE2E2 UBXN11 UPK3A USP15 USP22 USP24 VAMP5 VASH1 WARS1 XRCC5 YPEL2 ZMYND15 ZNF316 ZNF438
